Paper: PMC6978700
Source: Rummagene, which extracts columns of genes from supplementary tables. Genes are given as human symbols even where the study used another organism, and not in the table's order.

Column: fonc-09-01477.nxml--Gene_symbol
Caption: associated with Diamond-Blackfan anemia. Results of the analysis are presented in abbreviated form in **Table 1**  Selected somatic and germline genetic variants detected in the patientSPINK5JAK2NUP214IL17RCTTNACTN2TRPV3COL7A1RPL15
Genes (9): ACTN2, COL7A1, IL17RC, JAK2, NUP214, RPL15, SPINK5, TRPV3, TTN
